Paper: PMC10140479
Source: Rummagene, which extracts columns of genes from supplementary tables. Genes are given as human symbols even where the study used another organism, and not in the table's order.

Column: mmc12.xlsx-phosphoproteomics_anova_lists-geneName
Caption: inhibitor or NAC alone or the two in combination (Tables S8, S9, S10, and **S11**)  Table S11. Phosphoproteomics differential phosphopeptide analysis, related to Figure 5
Genes (1170): AAK1, AATF, ABI2, ABL2, ABLIM1, ABRAXAS1, ACACA, ACAP2, ACIN1, ACLY, ACSL3, ACSS2, ACTA1, ACTB, ACTR10, ADAM9, ADAR, ADD1, ADD3, ADNP, AFF4, AGFG1, AGO2, AHNAK, AHNAK2, AJUBA, AKAP1, AKAP13, AKAP5, AKT1S1, ALDOA, ALDOC, AMFR, ANAPC1, ANK3, ANKLE2, ANKRD12, ANKRD13D, ANKRD17, ANKRD2, ANKRD27, ANKS1A, ANLN, ANXA2, AP3D1, APC, APRT, ARAF, ARFGAP2, ARFGAP3, ARFGEF2, ARFGEF3, ARFIP1, ARHGAP35, ARHGAP4, ARHGAP5, ARHGEF11, ARHGEF12, ARHGEF16, ARHGEF17, ARHGEF18, ARHGEF19, ARHGEF2, ARHGEF35, ARHGEF38, ARHGEF40, ARHGEF7, ARID1B, ARID2, ARID3A, ARID4B, ARK2N, ARMCX2, ARRB1, ASAP2, ASCC2, ASH1L, ASXL2, ATAT1, ATG13, ATG4C, ATP13A1, ATP7A, ATR, ATRX, ATXN1L, ATXN2, ATXN2L, ATXN7L2, AUP1, AUTS2, AVL9, BABAM1, BACC1, BAD, BAG3, BAIAP2, BAIAP2L1, BAP1, BCAM, BCAR3, BCL2L12, BCL2L13, BCL6, BCL7C, BCLAF1, BCOR, BCR, BICRA, BLOC1S5, BLTP3A, BLVRA, BMP2K, BNIPL, BOD1L1, BRAF, C1orf226, C2CD2, C2CD2L, C2CD5, C6orf132, CALD1, CAMK1D, CAMKK1, CAMSAP1, CAMSAP2, CAMSAP3, CARHSP1, CARMIL1, CASKIN2, CASP2, CAST, CASZ1, CBARP, CCDC120, CCDC177, CCDC6, CCDC88A, CCNE1, CCNYL1, CD276, CD2AP, CDC25C, CDC27, CDC42BPG, CDC42EP1, CDC42EP4, CDCA5, CDK11B, CDK12, CDK13, CDK16, CDK18, CDK5RAP2, CDKN1A, CDV3, CENPB, CENPF, CEP131, CEP152, CEP170, CEP85, CFL1, CGNL1, CHAMP1, CHCHD3, CHD4, CHD7, CHD8, CHLSN, CHMP7, CHORDC1, CIC, CIT, CLDN12, CLIC3, CLINT1, CLK3, CLMB, CLMN, CLTC, CMIP, CNKSR1, CNNM3, CNNM4, CNOT12, CNOT4, COBL, COBLL1, COG3, COIL, COX19, CPEB4, CRACD, CRACDL, CRK, CRTC1, CRTC2, CRTC3, CRYBG1, CRYBG2, CSRP1, CSTF2, CSTF2T, CTBP2, CTIF, CTNNA1, CTNNAL1, CTNNB1, CTNND1, CTTN, CTTNBP2NL, CUL3, CUX1, CWC22, CXADR, DAAM1, DAP, DAXX, DBN1, DBNL, DBR1, DCAF5, DCP1A, DCP1B, DDB2, DDX21, DDX42, DDX59, DENND1A, DENND1B, DENND4A, DENND4C, DEPTOR, DGAT1, DHCR7, DHX57, DIDO1, DLG1, DLG5, DLGAP4, DMXL1, DNAJC2, DNAJC5B, DNAJC6, DNAJC8, DNMBP, DNPH1, DNTTIP2, DOCK5, DOCK7, DOK7, DOP1B, DPYSL2, DTL, DTNA, DTNBP1, DTX3L, DYNC1LI2, EAF1, EDC3, EEA1, EFHD2, EFS, EHBP1, EHBP1L1, EI24, EIF2AK2, EIF3A, EIF4B, EIF4E, EIF4EBP1, EIF4EBP2, EIF4G1, EIF4G2, EIF4G3, EMD, EML3, EMSY, ENAH, EP300, EP400, EPB41, EPB41L4A, EPN3, EPPK1, EPRS1, EPS15, EPS15L1, EPS8, EPS8L1, EPS8L2, ERBB2, ERRFI1, ESRP2, ESYT2, ETV3, EVL, EXOC8, EZH2, EZHIP, FAM110A, FAM110C, FAM114A2, FAM117B, FAM168B, FAM193A, FAM91A1, FANCD2, FARP1, FARP2, FASN, FBRS, FBXL19, FBXL20, FBXO4, FGFR4, FHOD1, FKBP3, FLNA, FLNB, FLOT1, FLYWCH1, FNBP1L, FNBP4, FNIP1, FOSL2, FOXK1, FOXK2, FOXP1, FRMD6, FRS2, FUBP1, FXR1, FZD6, GAB1, GAB2, GAGE2B, GAGE7, GAPDH, GAPVD1, GAS2L1, GAS2L3, GATA3, GATAD2B, GBF1, GFPT1, GGA3, GIGYF2, GIPC1, GIT1, GLCCI1, GLI3, GMPS, GOLGA5, GORASP2, GPATCH8, GPBP1, GPRC5C, GRAMD1B, GRB10, GRB14, GRB7, GRIP1, GSDMD, GSE1, GSK3A, GSK3B, GTF2I, GTF3C1, GYS1, H1-4, H1-5, H2BC11, H2BC12L, H3C1, H4C1, HAT1, HAUS6, HDAC1, HDAC4, HDAC7, HDGFL2, HDLBP, HELZ2, HERPUD2, HID1, HIP1R, HIVEP1, HJURP, HMGA1, HMGN1, HMOX1, HNRNPA1, HNRNPA2B1, HNRNPH1, HNRNPK, HOOK3, HSF1, HSP90B1, HSPD1, HTT, HUWE1, HYCC2, IARS1, ICE1, ID2, IER3, IFT54, IFT88, IGFBP5, INCENP, INF2, IQGAP3, IQSEC2, IRF2BP1, IRF6, IRS1, IRX2, IRX3, ITGB4, ITPKB, ITPR3, ITPRID2, IVNS1ABP, IWS1, JMJD1C, JMY, JPH1, JPH2, JPT1, JPT2, JUP, KALRN, KANK1, KAT6A, KAZN, KCTD1, KCTD3, KDF1, KDM1B, KDM2A, KDM2B, KGD4, KIAA1217, KIF13A, KIF13B, KIF16B, KIF18A, KIF4A, KLC2, KLC3, KLHDC7A, KLHL22, KMT2A, KMT2B, KMT2D, KMT2E, KRI1, KSR1, KTN1, LAD1, LAMA1, LAMTOR1, LARP1, LARP1B, LARP4, LARP4B, LARP7, LASP1, LATS1, LATS2, LDLRAP1, LIG1, LIMA1, LIMCH1, LIMK1, LIN28A, LMNA, LMNB1, LMNB2, LMO7, LMOD1, LPIN1, LRATD2, LRIG1, LRRFIP1, LRRFIP2, LRWD1, LSG1, LSR, LUC7L2, MACROH2A1, MAF1, MAP1A, MAP1S, MAP2, MAP2K2, MAP3K1, MAP3K11, MAP3K2, MAP3K20, MAP3K3, MAP3K7, MAP4, MAP4K5, MAP7, MAP7D1, MAPK1, MAPK14, MAPK3, MAPRE1, MAPRE3, MAPT, MARCKSL1, MARK2, MARK3, MARS1, MAVS, MBD3, MCC, MCM2, MCMBP, MCRIP1, MDC1, MDM2, MECP2, MED1, MED13L, MEPCE, METTL1, METTL3, MFF, MGRN1, MIA2, MIA3, MICAL3, MID1, MIER1, MISP, MISP3, MLPH, MON1A, MOV10, MPDZ, MPHOSPH8, MPP7, MREG, MRTFB, MSH6, MSTO1, MTA1, MTA3, MTCL2, MTDH, MTFR1, MTMR14, MTMR2, MTMR3, MTMR6, MTOR, MTRR, MTUS1, MTX3, MVB12A, MYBBP1A, MYBL1, MYBL2, MYC, MYCBP2, MYD88, MYEF2, N4BP2, NAB2, NACA, NAF1, NAP1L4, NASP, NBEAL1, NBEAL2, NBN, NCAM2, NCBP1, NCOA3, NCOR1, NCOR2, NDE1, NDRG1, NDRG2, NDRG3, NEBL, NECAP2, NECTIN1, NECTIN2, NEDD4, NEDD4L, NEK9, NELFE, NF1, NF2, NFATC4, NFIA, NFIB, NFIC, NFIX, NFKB2, NHERF2, NHSL1, NHSL3, NIBAN1, NIBAN2, NIFK, NIPBL, NKTR, NOLC1, NONO, NOP56, NPDC1, NPM1, NSD3, NSFL1C, NUCKS1, NUCLEOLIN, NUF2, NUFIP2, NUMA1, NUP107, NUP133, NUP153, NUP214, NUP88, NUP98, NUPR1, OCIAD1, OFD1, OPTN, ORC1, OSBPL11, OSBPL1A, OSBPL3, OSBPL6, OTUD5, OXR1, PACS1, PACSIN3, PAGE4, PAGE5, PAK1, PAK2, PAK4, PALLD, PALM, PALM2AKAP2, PALM3, PALMD, PAN3, PANK1, PANK3, PANK4, PARD3, PARD3B, PARVA, PATL1, PBRM1, PBXIP1, PCBP1, PCBP2, PCDH1, PCYT1A, PDCD4, PDE4D, PDHA1, PDLIM2, PDS5B, PDXDC1, PDZD2, PDZK1, PEA15, PER2, PEX1, PEX10, PEX14, PEX19, PFKFB2, PFKFB3, PFKL, PGAM1, PGCKA1, PGK1, PGM2L1, PGM3, PGR, PHACTR1, PHACTR4, PHC3, PHETA1, PHF10, PHF12, PHF14, PHF2, PHF23, PHF3, PHKA2, PHLDB1, PHLDB2, PI4K2A, PI4KB, PIEZO1, PIK3C2B, PKN2, PKP3, PKP4, PLCH1, PLEC, PLEKHA4, PLEKHA6, PLEKHG2, PLEKHG3, PLEKHG4B, PLEKHO2, PLIN5, PLPP6, PLPPR3, PNPLA6, POGZ, POLA1, POLA2, POLDIP2, POLM, POLR1F, POLR1G, POM121, POM121C, POR, PPFIA1, PPFIA3, PPFIBP1, PPHLN1, PPIP5K1, PPIP5K2, PPL, PPM1H, PPM1J, PPP1CA, PPP1R10, PPP1R12A, PPP1R13L, PPP1R1B, PPP1R35, PPP1R3D, PPP1R9A, PPP2R3A, PPP4R2, PPP4R3A, PPP6R3, PRAG1, PRDM2, PRKAA1, PRKAA2, PRKAB2, PRKCD, PRKCH, PRKDC, PRKRA, PRLR, PROSER1, PROSER2, PRPF40B, PRR12, PRR15, PRR36, PRR5, PRRC2A, PRRC2C, PRRT3, PSME3, PTDSS1, PTK2, PTK2B, PTPN1, PTPN12, PTPN14, PTPN21, PTPN3, PUM1, PUM2, PXN, PYGO2, R3HDM1, R3HDM2, RAB11FIP1, RAB11FIP4, RAB11FIP5, RAB18, RAB3GAP1, RABEP1, RAF1, RAI1, RAI14, RALBP1, RALGAPB, RALGPS2, RALY, RAMAC, RANBP2, RANBP3, RAPH1, RASAL2, RBBP8NL, RBL1, RBM10, RBM14, RBM15, RBM15B, RBM17, RBM20, RBM23, RBM34, RBM39, RBM5, RECQL5, REEP5, REM2, RERE, RGL2, RGL3, RGPD3, RHBDD1, RICTOR, RIF1, RIPK3, RIPOR1, RMDN3, RNF20, RPAP1, RPL12, RPL34, RPRD2, RPS27, RPS3, RPS6, RPS6KA1, RPS6KA4, RPS6KB1, RPS6KB2, RPS8, RREB1, RRP1B, RSF1, RTKN, RTKN2, RUNX2, S100A9, SAFB, SAMD4A, SAMD4B, SART1, SASH1, SAV1, SBNO1, SCAF1, SCAF11, SCAF8, SCAMP3, SCFD1, SCML2, SCNM1, SCRIB, SCYL2, SDAD1, SEC14L1, SEC16A, SEC31A, SENP1, SEPTIN10, SEPTIN5, SEPTIN9, SERBP1, SET, SETD2, SETX, SF3B1, SF3B2, SGPP1, SGSM3, SH2D3C, SH2D4A, SH3BP1, SH3BP5L, SH3GLB2, SHANK2, SHB, SHROOM2, SHROOM3, SHTN1, SIK2, SIPA1L1, SIPA1L2, SKP2, SLAIN2, SLC12A7, SLC17A5, SLC1A4, SLC1A5, SLC25A46, SLC26A2, SLC26A6, SLC38A1, SLC43A2, SLC4A7, SLC7A5, SLC9A1, SLC9A2, SLIRP, SLK, SMARCA1, SMARCA2, SMARCA4, SMARCC1, SMARCD2, SMCR8, SMG7, SMG9, SMTN, SNAPIN, SNPH, SNRK, SNRPA1, SNTB1, SNTB2, SNW1, SNX16, SNX29, SNX33, SON, SORBS2, SOS1, SOWAHA, SOWAHB, SOWAHC, SOX13, SP110, SPAG1, SPAST, SPNS1, SPRY4, SPTAN1, SPTBN1, SPTBN2, SQSTM1, SRC, SRCAP, SRCIN1, SRGAP2, SRGAP3, SRP72, SRPK2, SRRM1, SRRM2, SRRT, SRSF9, SSH1, SSR1, STAM, STARD10, STAT3, STAU2, STC2, STIM1, STIM2, STK10, STK11IP, STK32C, STK39, STMN1, STRIP2, STRN3, STX12, STX18, SUCO, SUN2, SURF2, SVIL, SYAP1, SYMPK, SYNE1, SYNE2, SYNJ1, SYNRG, SYTL1, SZRD1, SZT2, TAB2, TACC1, TACC2, TACC3, TAF3, TAF6, TAF9, TANC2, TANK, TASOR, TASOR2, TAT, TBC1D10B, TBC1D14, TBC1D22A, TBC1D30, TBC1D4, TBC1D5, TBC1D9B, TCF20, TCF25, TCOF1, TCP11L1, TDP1, TESK2, TET2, TEX2, TFAM, TFAP4, TFE3, TFRC, TGOLN2, THOP1, THRAP3, TIAM1, TIMELESS, TJAP1, TJP1, TJP2, TJP3, TKT, TLK1, TLK2, TMCC1, TMEM115, TMEM201, TMEM209, TMEM40, TMEM45A, TMEM63A, TMEM94, TMF1, TMPO, TMSB4X, TNIK, TNIP1, TNK1, TNK2, TNS1, TNS3, TOM1L1, TOMM34, TOP2A, TOP2B, TOR1AIP1, TP53BP1, TP53BP2, TPD52, TPI1, TPPP, TPR, TPX2, TRAFD1, TRERF1, TRIM25, TRIM28, TRIM3, TRIM33, TRIM47, TRIO, TRIP12, TRIP6, TRPS1, TRPV3, TSC22D4, TSEN54, TSPYL2, TTC33, TTC9, TTK, TULP4, TXLNA, U2SURP, UBA6, UBAP2L, UBR1, UBR5, UBTD1, UBXN6, UIMC1, ULK1, UNG, URI1, USP24, USP36, USP54, USP6NL, USP8, UVRAG, VASP, VCAN, VCL, VCPIP1, VDAC1, VEPH1, VIPAS39, VIPR1, VIRMA, VPS50, WAC, WARS1, WASHC2A, WASL, WBP1L, WDR26, WDR44, WDR62, WDR70, WFS1, WWC3, XPC, XRCC1, XRCC6, XRN2, YAP1, YBX1, YBX2, YEATS2, YTHDC1, YTHDC2, ZBTB7A, ZC3H13, ZC3H4, ZC3H7A, ZC3HAV1, ZCCHC8, ZDHHC5, ZFAND2B, ZFHX3, ZFP36L1, ZFP36L2, ZFYVE19, ZFYVE26, ZKSCAN1, ZMYM3, ZMYM4, ZMYND11, ZMYND8, ZNF106, ZNF185, ZNF276, ZNF281, ZNF318, ZNF395, ZNF532, ZNF579, ZNF592, ZNF609, ZNF652, ZNF687, ZNF703, ZNF768, ZNHIT6, ZNRF2, ZSWIM8, ZYX, ZZEF1, ZZZ3

Column: mmc10.xlsx-proteomics_anova_lists-geneName
Caption: with a PI3Kα inhibitor or NAC alone or the two in combination (Tables S8, **S9**)  Table S9. Proteomics differential peptide analysis, related to Figure 5
Genes (100): ABCA12, ABCC11, ADD3, ANXA1, ANXA3, APOE, ARFGEF3, ATP1B1, AZGP1, BSG, CAMK1D, CASK, CLMN, COMT, CPVL, CRABP1, CRYBG1, CYP2S1, DHRS7, DLD, EHHADH, EZHIP, EZR, FABP6, FAM3C, FKBP5, FKBP9, FLNA, FSCN1, GALNT7, GLUL, GSR, GSTM2, GSTM3, HSPA2, IGFBP5, IVL, KIF13A, KIF13B, L1CAM, LAD1, LAMB1, LCMT1, LIN28A, LRATD2, LTBP1, MAL2, MAN1A1, MAOA, MAP2K6, MAPT, MEPCE, MGLL, MTUS1, MVP, MYO1B, NAMPT, NCAM2, NF1, NIBAN1, NUDT4, PAGE5, PALLD, PDCD4, PDZK1, PFKM, PHLDB1, PIK3R1, PLOD3, PLS3, PODXL, PREX1, RBM20, REEP6, S100P, SCIN, SEC24D, SEPTIN10, SFXN2, SFXN3, SHOC2, SIAE, SLC1A5, SLC25A13, SLC27A4, SMARCA1, SNCG, SNPH, SOAT1, SORD, SOWAHC, SRCIN1, STOM, SYNE2, TACC1, TENM3, THBS1, TPM1, VCAN, ZNF185
